Source: Rummagene, which extracts columns of genes from supplementary tables. Genes are given as human symbols even where the study used another organism, and not in the table's order.

Genes (94): PITPNB, FAM13C, LIN7C, SLC17A6, SLC44A1, CUL3, LRP3, PATJ, SOX11, SLK, METTL15, CYP26B1, ESS2, GPRIN3, PALM2AKAP2, CPEB4, RGMA, TRIM3, LRP6, AGO1, ROCK2, UBE2B, BIRC6, PBRM1, MAFG, QRICH1, NRF1, FOXP1, SHANK2, RNF103, BACH2, TEAD1, TNRC6B, TFAP2B, ABHD17B, RC3H1, FGF7, MAML1, CSMD3, XKR6, APP, EGR3, SHANK3, SLCO3A1, ZFX, ADGRL2, SLC12A2, SNX27, UNC5A, BSN, MECOM, CRIM1, ST18, SPTLC3, PTPN9, YPEL5, MAP4K3, AP1G1, TM2D2, KCNJ13, ATP2A2, SEC23IP, DDX19B, C6orf62, ATP2B2, PFN1, ZC3H12B, ZC3H7B, CAMK2N1, GLRA2, BCL11A, SOX5, DMD, RAB14, RAG1, ARID4B, AFF4, SYNGAP1, LPP, PURA, MMP16, PAX6, DCUN1D3, ARRDC3, TENT5A, RGS7BP, RNF138, FNDC3B, HECTD1, EIF4G3, PCSK2, PTEN, MED12, SNAP91
Column: 12935_2024_3364_MOESM2_ESM.xlsx-Table_S6-Table_S6_Target_genes_of_HPV16-miR-H1_and_H6

Genes (515): KMT2E, UBR2, KIF23, TTC1, RAP2C, PGBD4, ATP11A, ZBTB20, RNF213, TMEM47, BTAF1, DENR, POU2F1, PIK3R1, ZFX, NR4A2, ZNF135, PCDHB7, ZNF280D, IRF2BP2, SWAP70, TNFSF14, IGF1, RAD51B, PATJ, KCNAB1, ZNF37A, CSRNP3, PLEKHG4B, CYP7A1, TUBA8, FASTKD2, ANKRD31, RGMA, CAMKK2, SPRY2, ARHGAP28, CCDC170, SH3TC2, IFNA1, PCDH11Y, KCNQ3, CRPPA, TM2D2, ZNF549, NHSL1, NEDD4L, PIAS2, NOX4, EPHA1, RSPH4A, ATAD2, EPB41L5, TMEM106A, DCAF8, HCAR1, ZFHX2, RBM3, SPTLC3, ZNF208, FAXDC2, DGKG, FYRD1, ADAMTS5, GPR83, PARP8, GATA6, GLYATL3, TMEM220, RNLS, DRAM2, TDRD15, SNTN, UBN2, RBM43, FUT4, SENP1, TAF1C, CAV1, DGKA, YAP1, MAP9, RGS7BP, PPP2R5C, USP25, FAM149B1, MKLN1, SOHLH2, EIF4EBP2, CCDC169-SOHLH2, SNX27, B3GNT5, ESCO2, ATP7A, USF3, SIM1, ADH6, SUCO, MYO3B, ENPP1, GALNT13, TACR1, ADGRL2, KATNAL1, FNDC3B, GDPD1, LMBR1, PDE3A, TXNRD2, RFX3, VSTM2A, MEF2C, ABO, DEPDC4, NRXN1, ZNF350, ARMC1, PTGR2, LRP8, GTPBP2, HIPK3, RAB11FIP2, KCNJ3, C1orf21, KIAA0232, AGFG1, CDK19, LMNB1, STIM2, SYT16, RAPGEF5, PAGE4, RFTN2, NCAN, ZNF75A, CYP26B1, ATP11C, PSD2, SEC23IP, ZFP1, OSBPL9, DNALI1, GUCY1A2, F9, SMTN, MPZL2, WIPF3, STUM, SMG7, PAPPA, ZNF449, RUBCNL, BTF3L4, SLC4A4, NUP58, ROCK2, FAM120C, PARPBP, SSBP2, ACVR2B, UNC13C, IFI16, HECTD1, STARD8, BNC2, HYDIN, ZSCAN25, GABRR1, PLP1, HLCS, LCP1, CTSE, WNK1, GABBR2, DMD, SOX5, CNTN3, SPX, STARD4, FGFBP2, EYS, TAOK1, PCDHB12, THTPA, DCAF8L1, TRPS1, CD44, SEMA3A, LRRC69, SRGAP2, UNC5C, STRN, LAIR1, SLC17A4, SLCO3A1, CCDC191, GRPEL2, SSTR2, IRS1, SLC15A2, PITPNB, PANX3, LPP, SMAD9, XKR4, HTR5A, SLC6A17, TBR1, CEP112, ABR, PEAK1, RTL6, TM4SF20, PDXDC1, CBFB, NKX2-4, AR, SMARCA2, ARHGEF9, GPBP1L1, WBP1, ABHD17B, IKZF3, SLC44A1, SRPX, CAMK2N1, GDAP1, TXNL4B, SIGMAR1, SNAP91, AP1S3, CNIH3, SETDB2, IL1R1, PBRM1, GBP2, RSPO1, ANKRD42, TBCEL, BRWD3, STS, SEMA6D, KLHL14, B3GALNT2, PURA, TEAD1, PROX1, ELOVL6, TMEM144, DDI2, ITGAM, OSER1, GALNT3, KCNN3, DNAJC21, GRID1, MYO5B, RNF217, E2F8, ELL2, CHSY1, XRCC4, MAGEE2, KLF7, CLCC1, NOL3, IGF1R, ADAM23, MPV17L, FGFRL1, CRHBP, ZNF175, RPRD2, CCR5, NRK, PPFIBP1, ACSL4, MACC1, PHF3, CCDC6, FREM2, PTPRT, ZSWIM1, SEPSECS, ADH1B, SYT14, IFNLR1, CLDN10, LRP6, CORO6, C6orf47, ICA1L, MEF2A, MBLAC2, ENPP5, UFSP2, AGO1, SLC12A2, PCGF3, KPNA6, CNTNAP5, VN1R1, CFLAR, FBXL20, GABRG3, GNG7, TFEC, PYGO1, SMAD7, ANKRD44, CLOCK, TBX15, NETO1, AMER1, LAMC3, SLC17A6, EFCAB11, TSPAN2, MDFIC, CISD3, DCLK2, FEZF1, TMPRSS11D, DOK5, BPNT2, PDPN, CAPN6, SLC11A2, KANSL1L, MMP7, NLN, NRP2, ARHGAP42, RASSF6, ZC2HC1A, CYP4V2, PIBF1, CXCR6, TNFRSF1A, PRKAR1A, GCNT4, HUNK, MCTP2, MAP3K11, SHISA7, RHOQ, SMIM10L1, RAD52, EML5, TRPC4, ASPH, CUX2, LAMB4, SLC35E3, STBD1, PIGR, TM4SF1, VPS13C, SLC25A43, MAP6D1, BSG, VAPB, TRIM5, ATP2A2, KIF5A, FAM9C, SLC2A13, FAM47E-STBD1, TMEM170B, MAML1, CBL, CDH6, KLF12, IMMP2L, NFIC, THNSL1, ZMYND12, FIGN, C2orf66, GADL1, EIF2A, PCDH7, RTL3, ATRN, WNT4, CCDC43, KCNE1, RBPJ, DEK, DGKH, HEBP2, MAP4K3, SYT17, TNRC6B, LHX1, ZNF451, LRATD1, CACNG2, CHML, BIRC6, FLAD1, WDR33, EPGN, BRCC3, CLVS2, YPEL5, SGCZ, CHD7, PDE6D, BMP4, MIB1, KCNMB2, CPEB4, DCLK1, SRPRB, LHFPL2, SLC24A2, CALCOCO1, GABRB3, GPR173, BHLHE41, CDK6, LUC7L3, KIAA1958, CYP2S1, PFN1, ITIH5, PMP2, NR4A3, QRICH1, LAMP2, LRRFIP1, OXTR, CRACD, SMAD2, PAX6, KPNB1, ZEB2, IRAG1, AKT3, PDYN, STXBP5, LRRC34, PBX2, APBB2, CNTN5, GJB6, SGCD, GRIA3, PHACTR2, CTNNBIP1, SIX3, KLHL13, SLITRK3, MAPK13, RSU1, TMPO, ACAP2, PGS1, BEAN1, TMED7, CPOX, CSMD3, PDE10A, EFHC1, PALLD, TIMP4, DIO2, CFAP119, DMRTA1, LHFPL5, NEK11, SLCO4C1, CNTNAP3B, ABCB5, UBE2V2, FAM3C, EGR3, PCDH15, RCSD1, ABHD18, KIF1B, SCARA3, LRRC31, ALOX15B, UCHL3, PLAG1, DOP1A, TMEM196, FGF7, SHANK3, SLK, TP53I11, TMEM170A, SLC35D4, UGT8, ATXN3, SVIP, CHIC1, SERPINB9, NFAT5, ATP1B2, FGD6, EDA2R, MBD6, NRF1, MBNL2, INHBA, POPDC1, KCNQ2, KCNK10, CFAP97D1, ELOVL2, SMCO3, RAG1
Column: 12935_2024_3364_MOESM2_ESM.xlsx-Table_S6-Unnamed_3

Genes (282): PLS3, CAPZA1, PTBP2, DHX15, PPP4R3A, PBX3, USP31, SH2D4B, NMU, GAN, COL19A1, FOXP1, SRSF11, CPLX1, RNF44, KRAS, IRF2BPL, SOCS6, GPBP1L1, EMSY, CHD7, FAR1, TMEM65, MAFB, CNOT4, REPS2, PCDHA5, CBX4, TP53BP1, RNPS1, HNRNPUL2, E2F8, APPBP2, NOVA2, USP6, TSC22D3, SRSF1, UBE2D3, CAV1, NHLH2, PCDHA6, HMGB1, BCL11B, CAMTA1, ALS2, PCDHAC2, ANKRD13C, NRAS, CLINT1, PCDHA10, TFB2M, ETF1, BNC2, MBNL1, PPP3CA, ZBTB18, MAB21L2, PDE4D, SORCS3, CPEB4, CCN2, FBXW10B, NFIX, OTUD4, BCLAF1, BMF, GABRA1, ZNF217, COL11A1, SRSF7, USP32, CNOT6, ADGRB3, INSM1, NLGN3, ACSL4, JMJD1C, MORF4L2, SON, PUM2, BMAL1, STIM2, C2CD5, WDR26, PGGT1B, CGGBP1, PDCD10, FNDC3A, PIEZO2, GABRB3, ZNF654, DLX3, MXI1, HECA, DLX6, IPO5, PCDHA4, GLYR1, DNAJB14, GPR88, KPNA4, CADM2, SCAF11, BTBD3, ATOSA, LIN28A, GSE1, ARHGAP26, PDE4B, ACACA, FAM13C, AHR, SLITRK4, PCGF2, UBE3D, PPM1E, ILF2, SMG1, PCDHA13, NCAM1, PAPPA, LRRC4, NSUN4, VAPA, ATPAF1, NRCAM, UBE2B, SLITRK1, NCS1, PCDHA2, CD47, GRIA4, MAPK14, PCDH9, COL12A1, WDR19, ARPP19, MECP2, NDFIP1, MEF2C, SPRY1, DYRK1A, CACNA1C, PCDHAC1, BCL7A, CHMP4B, TPRG1, NR2F2, SLC12A5, SLC18A2, PABIR1, ETNK1, PCDH17, TIMP2, KDM5B, FNBP1L, MMP16, KIF3C, ZIC2, HMGB2, WAPL, MDFIC, SLC25A3, MSL2, ADGRL3, ARL4A, LRFN5, GPBP1, ESS2, RNF138, ARHGEF9, PCDHA3, HNRNPH1, SIRPA, CTDSPL2, NCBP3, P3H4, RASA1, LRRTM3, RPRD1B, ARID4B, ARHGAP12, SP8, SCGB2A2, MAZ, UBL3, CRIM1, ELMOD1, FZD8, SRSF5, LEF1, PPP3R1, TSHZ3, MPRIP, VAMP3, IREB2, INTS2, QKI, CREBZF, RNF139, CNOT6L, NR3C2, BOLA2, RPS6KB1, CALM2, KLF5, NXPH1, LRP1B, ACSL3, RFX7, NFIA, DDX3Y, RUNX1T1, PCDHA8, TENM1, CHRNB1, PAIP1, BCLAF3, AKIRIN2, SOX7, FMN2, SMNDC1, FLRT2, DNAJC27, TNPO2, TOMM70, FCHSD2, CPNE4, MGAT4A, FOXC1, CPSF6, SETD5, WTAP, ITPR2, SGIP1, HNRNPM, CEPT1, PCDHA7, RBMS3, ZBTB10, FGF13, WDR44, MTOR, JAKMIP2, PCDHA1, DDX3X, ZCCHC14, CAMK2D, JADE1, PAX6, HYCC2, ETS1, ASH1L, PDPK1, TPR, TEX261, TAPT1, MYBL1, GLCE, PMEPA1, ATP2B4, TMEM263, EPHA4, HMG20A, SEMA6D, CPEB2, VPS37A, PARD6B, PPP2R2C, PTCHD1, MOB1B, PCDHA12, SP3, MINDY3, XRN1, SOBP, CITED2, DACH1, FRMPD4, TBL1XR1, EIF1AX, FLRT3
Column: 12935_2024_3364_MOESM2_ESM.xlsx-Table_S6-Unnamed_7

Genes (1048): CYB5B, LAMP2, CCPG1, LDLRAD4, AP1S2, TMEM245, PEAK1, PDE4D, MYO3B, DR1, SNX30, CPEB2, PKNOX1, BMAL1, GUCY1A1, HECA, GET1, MPP7, ZFAND4, STK4, TRAPPC11, RMI2, LYSMD1, MYBL1, MAPK1IP1L, HGF, ZNF470, NFAT5, PFN2, RIC3, RPS6KC1, ZBTB33, HIPK2, WSCD2, SETD9, RBM7, DENND5B, SLC7A11, ZNF106, SLC1A7, GPR180, MRPS5, ZNF417, TASOR, B4GALT6, EXOC6, NME9, RSU1, ANO5, PCDHAC1, SPRED1, C1orf115, PIPOX, PFKFB2, GABRA1, TP53TG3D, EMD, NPAT, RIOK3, CNTNAP3B, TRAF3IP3, BICRAL, TRAPPC6B, HOPX, PUM2, TXLNG, HAPLN1, ISCA1, VAPA, FAM135A, MGME1, SPOP, SH2D2A, DGKI, RPL36A-HNRNPH2, DNAAF19, KIT, UBE3D, MIGA1, KLF11, AMBN, GPRASP2, FBXO15, NMU, REL, FAM216B, JDP2, STXBP3, NUP58, RGMB, FLVCR1, GALNT3, CTDSPL2, ETS1, CCDC34, THAP2, TBC1D30, ZNF48, EXOSC3, STRN3, SMC6, TGOLN2, PPM1E, GCNT2, SENP3, UBL3, TRPS1, XTBD1, TMED2, UBE2G1, MMGT1, TCF4, TOMM70, CUL4B, NUDCD1, RPRD1A, TPR, GPRASP1, QKI, DIAPH3, HSPA12A, MBTPS2, PML, RPGRIP1L, SORCS1, VPS37A, LURAP1L, BCL7A, CHMP4B, ZNF488, UBIAD1, GDA, GCNT1, ZIC4, C1orf52, RAB8B, GOLT1B, GYG1, METAP2, PPP3R1, GPR75, CCL2, BTBD3, DAZ1, EEF1AKMT2, HIP1, MRPS30, SOX9, CYP20A1, TMEM183A, HPS3, SYT14, ZMYM2, SH3RF1, LYRM2, IRAK3, GBP2, PAPPA, PPP4R2, CHFR, SUCNR1, SLC25A3, DERL2, PBLD, C5orf22, PRDX6, SPATA6L, WAPL, CASP2, ZNF426, LCA5, NFKBIZ, PPP2R2C, KALRN, NRAS, USP8, ZNF84, NUDT15, TNS1, MAP3K13, CEP83, HBS1L, ZNF516, CREBRF, SLMAP, RAB43, VAMP7, LRRC40, CDC73, MDGA2, AMER2, SCGB2A2, UBE2W, CNTN4, SPAG11B, PARP12, CASD1, EXOC5, ADH5, SH3BGRL, ZNF678, WDR44, HNRNPLL, NUCKS1, LUZP4, ASAP1, CRK, LTF, SP100, TOMM34, MELK, PCDHA10, PICALM, DUSP18, IQCJ, ZSCAN4, INSYN1, OTX1, THOC2, NR2F2, SPATA13, CAT, MBD2, MID1, SIX4, ZNF10, ZNF254, KRTAP24-1, CLIC5, MACC1, PHC3, USP32, C15orf40, PCDHA1, ETV5, HOXA4, CALCR, PABIR2, BCORL1, PPP2R1B, TNRC6B, TRIM4, TAPT1, CADM2, PTPN11, DDX20, AZIN1, ASTN2, TP53BP1, RPRD1B, EIF1AX, CLK4, PCDHA7, FLRT3, ZNF716, PRIM2, SNTB1, MRPL19, ZFP28, AAK1, MAP3K2, SON, LIMD1, SEPHS2, FUT9, PTGR2, ARL4A, PTX3, CCDC93, PGR, PAM, CREBZF, ZDHHC20, BLOC1S6, C6orf89, RGS20, TRIM58, PHTF2, ARHGAP35, CFAP126, DNER, TFB2M, ACTN2, PCDHA12, GUCY1A2, ADGRB3, ZNF326, C21orf91, TEX11, RAB3IP, NSUN7, SHOC2, RFX3, KLHL15, DDX3X, RNF180, SYT13, CADM1, UGT8, PRPH2, GAN, SMAD2, NDUFAF7, RMND5B, PAFAH1B2, NXPH2, SLC39A14, BMP3, RAB31, CRTAP, PLEKHA8, SERPINB12, LARP4B, FBXL17, CHL1, TSLIG2, PXDNL, CXXC4, NFIB, TVP23C, RHOBTB1, FRZB, DCAF4L1, TXNRD1, AKIRIN2, TGFBR1, SAMD5, ENTPD7, SLC25A36, ZNF536, LARP7, HOOK1, ONECUT2, MAP3K4, SEC16A, GCFC2, ZHX1, PBX3, LDHAL6B, RAD54B, TRPM7, GP2, CRIM1, BCLAF1, ERCC6L2, UBE2H, NSL1, TMEM106B, TMEM9B, TTC9, ZNF140, CRACD, HSPE1-MOB4, SC5D, UTP25, PIP5K1A, CREG2, NRP2, GDAP2, PCDHA13, SOX14, EFR3A, COL3A1, RLN2, AQP4, SACK1A, KATNAL1, COL15A1, GUCY1B1, RASA1, DCK, GLS, TLR6, PITPNB, NIBAN1, MAB21L2, CCN2, DCAF10, DARS2, TLE1, NPHP4, KIF4B, ARPP19, L2HGDH, ZMAT3, BTN1A1, CDCA7, LRATD2, MS4A6A, SRSF1, ARMCX5-GPRASP2, LMTK2, DNAJC27, TNKS2, CHRNB1, APPBP2, RPS6KA6, RUNX1T1, ARGLU1, CPLX1, SELENOT, PCDHAC2, CLDN10, RAPGEF2, PDK1, KPNA1, DAZ4, RND3, PAFAH1B1, FRMD3, RASAL2, ACOT9, KIAA2013, SLC18A2, TBX18, SH2D4B, ZEB1, RBM20, AMER3, SALL4, IL18R1, SLC25A53, CCL8, STIM2, TMEM132B, CALHM1, CDSN, ELAPOR2, NEIL2, TCP11L1, MTA1, ARID4B, SPIN4, RBM27, CFAP97, FSD2, ZNF329, IGSF1, SH3TC2, RAB18, ATAD2B, MIX23, BIRC2, GNE, ATP4B, SGIP1, PRPSAP1, PRDM1, USP53, FLRT2, KIF4A, CELF3, PRKAA2, KDM3B, JPH1, GPBP1L1, ETFBKMT, ETNK1, ITPR2, SLC26A7, MEIKIN, CLDN2, HNRNPK, CEP20, SCGB2A1, CDH11, ATOSA, COL19A1, HDX, TSTD3P, EPB41L5, MAGEA4, FMN2, ZMYM6, CYREN, MYSM1, SMIM10L1, YME1L1, TP53TG3, RCOR3, DHX15, MCF2, CLCN3, MED12L, DDC, EEF1E1, PDE10A, DPP10, SRD5A1, RLIM, GALNT4, THUMPD3, C5, SYNJ1, ZNF746, PRELID1, IGF1, C1D, AMACR, SAA2, CCDC9B, ZC3HAV1, ESM1, DOP1B, ZBED4, DSG2, KEAP1, EGLN3, CNTN3, BPNT2, PCDHA5, RNASE6, MBL2, CDKL5, RFX7, CPSF6, PRH1-TAS2R14, GTF2A1, MCM3, CNOT4, CPEB4, ZNF534, L3MBTL3, MAFB, H2BC21, SMAD4, BRD4, SCAF11, BZW1, FDXACB1, SYT4, ADGRL1, SSH1, PCDHA3, LIFR, PANK2, NXPH1, ILF2, HASPIN, SLC6A4, SYT10, ADAMTSL3, PAX9, SH2D6, PRUNE2, KCNJ3, EGLN1, ANKRD13C, SLC9A2, U2SURP, MDFIC, OTUD4, STARD13, TRIM32, CISD1, OXNAD1, RTKN2, C2CD5, GPATCH2L, PCDHA2, PPM1A, RASEF, ENAH, CTAGE1, DCAF4L2, SMPDL3A, WDHD1, CCR2, PCDHA4, SAMD8, TPT1, ZNF530, ELAVL4, RELCH, KCNT2, KPNA4, STXBP4, USP45, UBE3C, PYROXD1, ABAT, KIF3C, MEI1, FREM2, PPP1R9A, RABGAP1L, ZBTB39, HSPA13, CNTNAP2, SLC2A10, SOX30, UVSSA, RCAN3, AFDN, TPRG1, VWA2, ADRA1A, CEACAM6, EXOC6B, NHLH2, RFXAP, RO60, CLTRN, IL2, ZCCHC4, SLITRK1, ZNF639, CELF2, MORF4L1, DCAF8L1, BUD13, FNDC5, ZNF320, SLC22A3, MECOM, DDX52, EDEM3, WDR33, TEX14, HINT3, ZNF624, LRRC4, FCHSD2, REST, PHOX2B, PLS3, WBP2NL, ST8SIA1, GABRA4, HNRNPUL2, INO80D, DENND11, NAT2, FAM174B, HMGB2, GAL3ST4, RNMT, FOXP1, USF3, TM9SF1, TRABD2A, OPHN1, KDM2B, ABCA13, HS3ST3A1, SP8, JADE1, ZNF831, PROX1, PIP4K2B, ZFP37, SOX7, LIN9, CLMP, NUDT10, MORF4L2, DEFB132, PCDHA8, MEIOC, SRSF7, TIMM10, AMFR, ZNF337, PRTG, FKBP9, SPINDOC, STRN, JAKMIP2, WSB1, MLLT3, FOXO3, NCAM1, COMMD1, DAZ2, EZH2, GOLGB1, ESYT2, CSTF2, GRIA4, UBE2D3, RNF170, RAB27B, TTC13, CEP170, CAMK2D, CGGBP1, CPNE4, SPATA22, DLX2, PDGFA, RNF8, FIGN, VPS35, TBC1D9, ABCA6, PREPL, ZNF704, KLF12, SP3, DTNA, TUBB, SCLT1, PCDH11Y, NDFIP1, MPLKIP, COA1, VGLL3, ERG, STK24, SSR3, TMEM170B, SORCS3, MOB4, ZDBF2, MSL2, APC, ST7, SCOC, ACSL3, FZD5, FSBP, TMEM207, NAP1L1, TRAT1, HYCC2, CLOCK, RFC3, LRRTM3, ZIC2, AGTPBP1, CNR1, UNC13A, TNRC6C, ISY1-RAB43, RBM12B, ZNF805, ZNF501, SMIM21, PTGR3, CRACR2A, AHNAK2, PDE7A, HOOK3, ZKSCAN8, ADGRL3, PARD6B, ERVH48-1, PATJ, ZNF782, GAGE1, NSUN4, FECH, ZWILCH, FBXO25, PXT1, ANKRD40, HSDL2, COPS8, CDH8, KIN, RNPS1, MIS18BP1, TMEM202, SH2D1B, ACACA, IARS1, KHDRBS3, SLC30A7, ZYG11A, AR, TVP23B, TRIM38, PCDH9, VSIG10L, CHM, NUDT9, UBN2, CNOT6L, HMGB1, GHR, CNGB3, SGPP1, ZNF564, OSTM1, PDPR, C22orf39, TSPAN5, ZBTB11, NELL1, TRIM26, SDHA, POLR3G, TMEM65, PLPP5, NAT1, TMPO, RFK, PLXNC1, NRXN3, CHRNA3, PPHLN1, PRICKLE2, PIAS1, PCLAF, FCAR, RCHY1, HNMT, TRAPPC8, LRRCC1, DAZ3, PPFIBP1, RAD51B, INTS2, P3H4, DCUN1D1, TP53TG3B, ZCCHC14, MRPL16, NPTX1, NAA16, UPF2, ZNF709, CTSF, SFXN2, IDO2, RDX, ZBTB10, CCER1, SMNDC1, DGKD, ZNF92, SLC6A11, RNF19A, TRAF6, TMX3, MAN1A1, HDAC9, ZNF230, MAFK, VPS41, TERF1, SPON1, PPIE, SREK1, WAC, MCTS1, ATP6V1A, ELK3, TXNDC15, BRD10, ZBTB44, PABIR1, CNOT6, CYP4B1, OLR1, RALGAPB, COL9A1, MRPS23, RORA, CAV1, USP38, SAMSN1, POP1, C5orf58, ZC3H12B, ANKRD17, UQCRFS1, TENT5A, SLC2A4RG, IKZF1, FBXL22, SH3PXD2A, RNF139, LIMS1, ANKRA2, RAD1, SH3GLB1, PAX6, LYSMD3, KIF3B, SAP18, TERF2IP, ZNF621, PEG3, LRFN5, CIT, CAVIN4, MSI2, MAP10, VPS50, UBE2K, SLC30A4, DUSP23, SLX4IP, LPGAT1, ZNF619, PAFAH2, NANP, BEND3, GCC1, SLC10A7, SUZ12, EPHA4, PLIN5, WTAP, ALDH3A2, PAPOLA, CHST9, CAPZA1, SLC46A3, MRPS18C, CA3, FAR1, E2F5, DCAF7, C18orf54, SEMA6D, SETDB1, JMJD1C, CEP85L, KIAA1958, ENDOD1, SMO, PLK4, CAV2, TAF4B, CACNA2D1, CEP43, DCAF5, GID8, CCSER2, NPY5R, ZNF652, PGGT1B, SEMA3D, POC1B-GALNT4, CACNB4, ZNF217, UNC80, PCDHA9, RPS24, ASH1L, TXK, C4orf46, RIOK2, PMPCB, BRWD1, TCHH, AP1M1, ARRDC3, VEZT, NRG3, KIAA0825, LAMC2, PLEKHF2, SLC25A30, ANXA4, BCLAF3, ATP7A, BAHD1, TRAM2, FOXC1, NDP, BEND4, PSD3, TRIM47, SIGMAR1, SMYD3, NOL9, COL11A1, SMG8, MLYCD, LRP11, NUFIP2, MXI1, SSR1, SLC12A5, PSEN1, RAP1A, AHRR, FZD8, HIVEP1, CA8, TRPC3, TMCO1, TCN1, CFAP206, CAPRIN1, RAB4A, DLX6, OXR1, ZNF396, ESCO2, GSE1, AFF4, SLIT1, ERO1A, ST3GAL1, ADH7, MRGPRX2, ATP10B, TRMT112, ADIPOQ, CLINT1, PTGER3, PCDHA11, ARMC8, SLC28A1, ZNF665, RBM41, SH3KBP1, TENT4B, NRCAM, PCDHA6, TRIP11, ACTR10, GJB7, MPRIP, KRAS, RBMS3, NAA25, MITF, GLCE, USP37, CYSLTR2, UBE2Q2, SSX2IP, TAGLN2, DYRK1A, ZNF398, MINAR1, ZNF800, GABPB1, SMIM8, LCORL, SYT15, KDM7A, ACSL4, REPS2, CCNT2, ZNF546, HMGA2, DOK6, TNFSF11, MAP4, ZBTB20, IGFBP3, ZNF718
Column: 12935_2024_3364_MOESM2_ESM.xlsx-Table_S6-Unnamed_10

Genes (18): CH25H, GBP5, CCNP, NCF2, FGFR2, SP6, MYO1G, TCIM, ENC1, DDX60, ZC3HAV1, ABCA12, CCDC7, TNFSF10, GBP4, ACP4, SLFN12L, ZFP36L2
Column: 12935_2024_3364_MOESM2_ESM.xlsx-Table_S7-Table_S7_Upregulated_genes_of_HPV16-miR-H1_and_H6

Genes (23): GCNA, FAM3C, GP6, GFRA3, CAPN12, LFNG, SMIM26, GADD45G, ABCA12, DNAJB1, HSP90AA1, DHRS12, DYNLT4, IQCK, HSPA1A, CCDC7, SATL1, PMCH, EEF1E1, CACYBP, FGFR2, TMIE, HSPA8
Column: 12935_2024_3364_MOESM2_ESM.xlsx-Table_S7-Unnamed_4

Paper: PMC11097496
